Paper: PMC5310219
Gene lists read by software from the paper's tables and supplementary files (Rummagene). Names were converted to human gene symbols, whatever the organism studied; row order is not kept.

Column: v1.xml-Table_1-Gene
Genes (29): ACE, ADAM9, ADAMTS13, AFG3L2, ATXN3, BMP1, CAPN3, CASP2, CASP8, CFB, CPE, CTRC, CTSA, ELANE, F2, IMMP2L, PARK7, PCSK1, PRSS12, PSEN1, PSEN2, PSMB8, REN, SPG7, TMPRSS3, UCHL1, USP26, USP9Y, ZMPSTE24
